Paper: PMC10236605
Gene lists read by software from the paper's tables and supplementary files (Rummagene). Names were converted to human gene symbols, whatever the organism studied; row order is not kept.

Column: CAS-114-2265-s001.docx-0-Gene
Caption: The data were analyzed using the 2−△△Ct method. The primers are listed in Table **S1**  Table S1. Primers for quantitative RT‐PCR analysis  Click here for additional data file
Genes (5): CD274 CTNNB1 PROM1 SGK2 THY1
